Gene lists read by software from the paper's tables and supplementary files (Rummagene). Names were converted to human gene symbols, whatever the organism studied; row order is not kept.

Genes (2011): A2ML1, A4GALT, AAMDC, AARS1, AASS, ABCB10, ABCC9, ABCG2, ABHD13, ABI1, ABL2, ABLIM3, ABTB3, ACAP1, ACAT2, ACE2, ACER2, ACHE, ACOT9, ACSM3, ACTA2, ACTBL2, ACTL8, ACTN1, ACTN2, ACTR3C, ACVR1C, ADAM12, ADAM19, ADAM21, ADAM28, ADAMTS13, ADAMTS14, ADAMTS15, ADAMTS17, ADAMTS2, ADAMTS20, ADAMTS9, ADAMTSL1, ADAMTSL5, ADAR, ADCY1, ADCY2, ADGRE1, ADGRF3, ADGRG5, ADGRL3, ADGRV1, ADPRM, ADRA1B, ADRA2C, ADRB1, ADRB2, ADSS1, AFF3, AGA, AGR2, AGXT, AIM2, AK7, AKAP3, AKNA, AKR1C2, AKT1, ALDH1A1, ALDH1L1, ALDH1L2, ALDH3A1, ALDH5A1, ALDH8A1, ALG10, ALG10B, ALG1L2, ALG3, ALOX5, ALOX5AP, ALPG, ALPK3, ALPP, ALX4, AMH, AMOT, AMPH, ANG, ANGPTL4, ANK1, ANK2, ANK3, ANKRD26, ANKRD37, ANKRD63, ANKRD66, ANO2, ANO4, ANXA10, ANXA8, ANXA8L1, AOC2, APCDD1, APLF, APOBEC3F, APOBEC3G, APOBR, APOE, APOL1, APOL2, APOL3, APOL6, AQP3, ARG2, ARHGAP12, ARHGAP18, ARHGAP22, ARHGAP24, ARHGAP29, ARHGAP4, ARHGAP42, ARHGAP9, ARHGDIA, ARHGDIB, ARHGDIG, ARHGEF1, ARHGEF2, ARHGEF26, ARL10, ARL14, ARL15, ARL16, ARL5B, ARL8B, ARMH4, ARRDC3, ARSG, ARTN, ASB1, ASB18, ASIC1, ASNS, ASPDH, ASPH, ASS1, ASTN2, ATF3, ATF7IP2, ATG4B, ATL2, ATOH8, ATOX1, ATP1B1, ATP5F1C, ATP5MJ, ATP6V0E2, ATP8B1, ATXN1, AXL, B2M, B3GALT5, B4GALT6, B4GAT1, BACH1, BAD, BAG1, BATF2, BBOX1, BBS10, BCAN, BCAS1, BCAS3, BCL2, BCL2L12, BCL2L14, BCO1, BDH1, BDKRB2, BDNF, BEAN1, BEND3, BEST1, BHLHA15, BHLHE40, BHLHE41, BHMT, BHMT2, BIRC2, BIRC3, BLZF1, BMP2, BMP6, BNIP3, BNIPL, BPGM, BPHL, BRDT, BRME1, BRPF1, BRSK1, BST2, BTBD19, BTBD9, BTC, BTG1, BTN3A1, BTN3A3, BTNL9, C10orf90, C11orf68, C12orf60, C19orf18, C1QL1, C1QL3, C1QTNF6, C1orf116, C1orf87, C2orf72, C3, C3orf80, C6orf118, C6orf141, C6orf15, C6orf52, C9orf85, CA9, CAB39L, CACNA1B, CACNA1C, CACNA1D, CACNA1F, CACNA2D2, CACNA2D3, CACNB2, CACNB3, CALCB, CALD1, CALHM6, CAMK1, CAMK1D, CAMK2N2, CAMKV, CAPS2, CARD16, CARD6, CARD9, CASP1, CASP6, CCDC116, CCDC174, CCDC181, CCDC183, CCDC194, CCDC34, CCDC61, CCDC62, CCDC68, CCDC71L, CCDC80, CCDC88B, CCDC92, CCDC92B, CCDC9B, CCHCR1, CCKBR, CCL1, CCL2, CCL20, CCL22, CCL26, CCL5, CCL7, CCM2L, CCNB3, CCNE1, CCNE2, CCNI2, CCNP, CCPG1, CCT6B, CD2, CD24, CD274, CD36, CD47, CD7, CD74, CD79A, CD8A, CD8B, CD8B2, CD9, CDC42EP4, CDC50B, CDH11, CDH17, CDH2, CDH24, CDH5, CDK7, CDKN2C, CDRT4, CEACAM1, CEACAM19, CEBPB, CEBPG, CECR2, CELF2, CEND1, CENPS, CEP112, CEP131, CEP19, CEP72, CERS4, CETP, CFAP69, CFB, CFD, CFH, CFLAR, CGN, CHD6, CHEK2, CHIC2, CHKB, CHMP5, CHRM3, CHRNA3, CHRNB1, CHST14, CHST2, CHST6, CIMAP1B, CKMT1B, CLCN2, CLCN4, CLEC18B, CLEC2A, CLEC2B, CLIC3, CLK1, CLMB, CLSTN2, CMBL, CMPK2, CMTR1, CMYA5, CNIH2, CNTNAP2, CNTNAP3B, COA3, COBLL1, COCH, COL13A1, COL17A1, COL18A1, COL3A1, COL4A3, COL4A4, COL4A5, COL4A6, COL5A2, COL6A1, COL6A5, COL6A6, COL8A1, COLGALT2, COMMD10, COPS8, CORO1A, CORO2B, COX16, COXFA4L3, CPA4, CPEB2, CPEB3, CPED1, CRABP1, CRACDL, CRB2, CRBN, CREB3L1, CREB5, CREBRF, CRELD1, CRELD2, CREM, CROT, CRYGS, CRYZL2P-SEC16B, CSAG2, CSAG3, CSF2, CSMD1, CSN3, CSRNP1, CSRP2, CTAGE6, CTDSPL, CTH, CTSL, CTSO, CTSS, CTSV, CTSW, CUBN, CXCL1, CXCL10, CXCL11, CXCL2, CXCL3, CXCL5, CXCL6, CXCL8, CXCR4, CXorf38, CYFIP2, CYLD, CYP11A1, CYP24A1, CYP26A1, CYP27C1, CYP2J2, CYP3A7, DAB2, DACH1, DAPK2, DAPP1, DBI, DBP, DCBLD2, DCN, DCTPP1, DDIT3, DDIT4L, DDN, DDR2, DDX60, DDX60L, DEF6, DENND2A, DEPDC4, DEPTOR, DGAT1, DHCR24, DHRS11, DHRS12, DHRS2, DHRS3, DHTKD1, DHX58, DIAPH2, DIO3, DIP2C, DIPK1B, DLG1, DLL3, DLX6, DMGDH, DMKN, DMRT2, DMRTA2, DNAAF1, DNAH10, DNAH11, DNAI3, DNAJA4, DNAJB1, DNAJB9, DNAJC1, DNAJC22, DNHD1, DNLZ, DNMBP, DOC2A, DOCK1, DOCK3, DOCK8, DPF1, DPP4, DPYD, DPYSL2, DRC10, DSCC1, DSG3, DSG4, DSP, DST, DTX3L, DTX4, DUOX2, DUSP6, DUSP8, DYNC2I1, DYNLT2, DYRK4, E2F1, EAF2, EBF2, ECE1, EDA2R, EDEM1, EDN1, EDN2, EDNRB, EEF1AKMT4, EEF1E1, EEPD1, EFCC1, EFNA1, EFNA5, EFNB1, EFR3B, EGF, EGLN1, EGR4, EHBP1L1, EHD4, EHF, EHHADH, EIF2AK2, EIF3CL, ELAPOR1, ELF1, ELF3, ELFN1, ELFN2, ELMO3, ELOVL3, EMP1, EMP2, EMP3, EMX1, ENC1, ENDOD1, ENHO, ENTPD3, ENTPD8, ENTREP2, EOLA2, EOMES, EPB41L1, EPC1, EPDR1, EPHA3, EPHA4, EPHB2, EPHB6, EPHX4, EPN3, EPPK1, EPS8, EPS8L1, EPS8L2, EPSTI1, ERAP1, ERAP2, ERC2, EREG, ERFE, ERICH2, ERN1, ERVV-2, ESRP1, ETV1, ETV6, ETV7, EVPL, EXO5, EZR, F8A2, FAABTP, FABP6, FADS3, FAH, FAM107B, FAM111B, FAM131B, FAM167A, FAM20A, FAM222A, FAM228B, FAM234B, FAM78B, FASN, FBLIM1, FBN3, FBXO39, FCGBP, FDCSP, FDPS, FDXACB1, FERMT2, FGD6, FGF11, FGF13, FGF14, FGF18, FGF22, FGFBP1, FHL1, FHOD3, FKBP14, FKBP1B, FKBP4, FLNB, FLRT3, FMOD, FN1, FNDC10, FNDC4, FOS, FOXD2, FOXF2, FOXO3, FOXQ1, FRMPD1, FRRS1, FRY, FSD1L, FST, FSTL3, FTH1, FYB1, FZD1, FZD10, FZD2, GABARAPL1, GABRD, GABRP, GABRR1, GADD45A, GADD45B, GALK1, GALNT1, GALNT17, GAS7, GATA3, GBP1, GBP2, GBP3, GBP4, GBP5, GCC2, GCH1, GCK, GCNT3, GDA, GDF15, GEM, GET1, GFPT1, GFPT2, GGACT, GHRL, GINS2, GJB4, GJB5, GJB6, GLDN, GLI1, GLIPR1, GLRX, GLT1D1, GM2A, GMDS, GMPR, GNAL, GNAT3, GNG4, GOLGA6L10, GOLGA7B, GOLGA8K, GOLIM4, GORAB, GPAM, GPLD1, GPR132, GPR137B, GPR15, GPR158, GPR162, GPR176, GPR35, GPR37, GPR39, GPRC5B, GPRC5D, GPRIN2, GPT, GRAMD2B, GRB14, GRIK2, GRIK5, GRIN1, GRIP2, GRPR, GSR, GSTA4, GSTM2, GTF2IRD2, GTF2IRD2B, GTPBP2, GUCY1A2, GZMB, H1-0, H1-2, H2AC11, H2AC25, H2AC6, H2AC8, H2BC11, H2BC15, H2BC18, H2BC21, H2BC26, H2BC5, H3C6, H4C16, H4C8, HACD1, HAS2, HCN2, HDAC10, HDAC4, HDAC9, HEG1, HELZ2, HENMT1, HEPH, HEPHL1, HERC6, HES1, HES4, HEY2, HGS, HIF3A, HILPDA, HIVEP1, HIVEP2, HK2, HKDC1, HLA-A, HLA-B, HLA-C, HLA-DMA, HLA-DMB, HLA-DPA1, HLA-DPB1, HLA-DQA1, HLA-DQB1, HLA-DRA, HLA-DRB1, HLA-E, HLA-F, HLF, HLTF, HM13, HMCN1, HMG20B, HMGCS1, HMSD, HOXA13, HOXC11, HOXC12, HOXC4, HOXC6, HOXC8, HPDL, HPGD, HR, HRH1, HRK, HS3ST3A1, HS3ST3B1, HSD17B6, HSH2D, HSP90AA1, HSPA14, HSPA1B, HSPA8, HSPB1, HSPB3, HSPB9, HSPE1, HSPH1, HTR1F, HTR3A, HUWE1, HYPK, ID2, IDI2, IDO1, IDO2, IDUA, IER3, IFFO2, IFI16, IFI35, IFI44, IFI44L, IFI6, IFIH1, IFIT1, IFIT1B, IFIT2, IFIT3, IFIT5, IFITM1, IFITM3, IFNB1, IFNE, IFNGR1, IFNL1, IGFBP6, IGFL1, IGFL2, IGFL3, IGFN1, IGSF1, IKBKE, IKZF2, IL15, IL15RA, IL18R1, IL1A, IL1R1, IL1RAP, IL1RAPL1, IL1RN, IL21R, IL23A, IL32, IL33, IL36G, IL36RN, IL4I1, IL6ST, IL7, IL7R, ILDR2, IMPA2, INAVA, INHA, INHBA, INHBE, INPP4B, INSC, IQCN, IQGAP2, IQSEC3, IRAG1, IRAK1, IRAK2, IRF1, IRF2, IRF9, IRS1, ISG15, ISG20, ISM2, ISYNA1, ITGA1, ITGA2, ITGA5, ITGB1, ITGB1BP1, ITGB4, ITGB6, ITPKA, ITPRIP, JAGN1, JAM3, JAZF1, JCAD, JMJD1C, JMY, JPH2, JPH4, JUN, KALRN, KANK2, KBTBD8, KCNE4, KCNJ15, KCNJ8, KCNK13, KCNN1, KCNN2, KCNQ1, KCTD12, KCTD21, KDELR3, KDM3A, KDM4C, KDM7A, KIAA0040, KIAA0319, KIAA1217, KIF5C, KIN, KIZ, KLF12, KLF2, KLF6, KLHDC7B, KLHL27, KLHL28, KLHL5, KLK11, KLK4, KLRF2, KMT5A, KRABD2, KREMEN2, KRR1, KRT1, KRT13, KRT14, KRT16, KRT17, KRT18, KRT19, KRT32, KRT34, KRT35, KRT36, KRT37, KRT38, KRT39, KRT4, KRT6A, KRT6B, KRT7, KRT75, KRT8, KRT80, KRT81, KRT84, KRT85, KRT86, KRT9, KRTAP2-3, KRTAP3-1, KRTAP3-2, KRTAP4-12, KRTAP4-9, KRTAP5-1, KSR1, KSR2, KYNU, L1CAM, LAD1, LAMA2, LAMA4, LAMA5, LAMB3, LAMP3, LAP3, LCA5, LCN2, LCN9, LDHD, LEAP2, LFNG, LGALS1, LGALS2, LGALS9, LGI2, LGR4, LHX1, LHX9, LIG1, LIN7B, LIPA, LIPG, LIPH, LLGL2, LMNB1, LMNTD1, LMO2, LPAR1, LPAR6, LPCAT1, LPL, LPXN, LRAT, LRP1B, LRP3, LRRC20, LRRC26, LRRC45, LRRC49, LRRCC1, LRRFIP1, LRRN2, LRRN3, LRRN4, LSAMP, LSMEM1, LST1, LTB, LTBP4, LUM, LY6E, LY6G6C, LYPD1, LYPD5, LYPLAL1, LYSMD2, LZTS1, MAB21L4, MACC1, MACF1, MACROD2, MAF, MAFB, MAFF, MAFG, MAGEA10, MAGEB17, MAGEC1, MAK, MAML2, MANSC1, MAOA, MAP10, MAP1A, MAP1LC3B2, MAP2, MAP3K15, MAP3K6, MAP3K8, MAPK10, MAPK4, MAPKAPK3, MARCKS, MASTL, MBOAT1, MC1R, MCM5, MCOLN3, MCRIP1, MDFIC, MECOM, MEF2C, MELTF, METRN, MEX3B, MFAP5, MFSD6L, MGAT4C, MGAT5, MGLL, MGP, MIA2, MINDY3, MISP, MISP3, MITF, MKKS, MLLT10, MLLT3, MMP1, MMP13, MNAT1, MOV10, MOV10L1, MPIG6B, MPND, MPP1, MPP2, MRAP2, MREG, MRO, MRPL18, MSH4, MSR1, MSRB2, MSRB3, MT1A, MT1E, MT1M, MT4, MTHFR, MTPAP, MTUS2, MUC1, MUC2, MUC4, MVD, MX1, MX2, MXD1, MYADML2, MYC, MYCBP2, MYH14, MYH15, MYH7B, MYL2, MYLK, MYO15B, MYO16, MYORG, MYT1L, N4BP1, N4BP3, NAAA, NABP1, NALF1, NAMPT, NANOS1, NAP1L2, NAPG, NAV3, NBL1, NCALD, NCF2, NCOA7, NDNF, NDP, NDRG1, NDUFB6, NEBL, NECAB2, NEDD9, NELL2, NETO2, NEURL3, NEXN, NFASC, NFE2L1, NFE2L3, NFIL3, NFKBIA, NFKBIZ, NHERF2, NHSL3, NIBAN1, NINL, NIPAL4, NKX2-5, NLGN4X, NLRC5, NLRP1, NLRP11, NMB, NMI, NMU, NOD2, NOG, NOS2, NPAS3, NPHS1, NPLOC4, NPW, NR2E3, NR2F1, NR3C1, NRG1, NRG2, NRN1, NRSN2, NRXN3, NSDHL, NSUN6, NT5C3A, NT5DC2, NT5E, NTHL1, NTM, NTN3, NUAK2, NUB1, NUDT1, NUDT7, NUPR1, NXN, NXPE3, NYNRIN, OAS1, OAS2, OAS3, OASL, OBSCN, OBSL1, ODAD3, ODAD4, ODAM, OGT, OLFML2A, OLR1, ONECUT1, OPRK1, OPRL1, OPTN, OR2W3, OSGIN1, OSMR, OSR1, OTUD1, OXLD1, OXTR, P3H2, P3H3, P4HA1, P4HA2, P4HB, PABIR3, PACRG, PADI1, PADI2, PALM, PAN2, PARP10, PARP11, PARP12, PARP14, PARP4, PARP8, PARP9, PARPBP, PATL1, PATL2, PAX8, PBX1, PCDH11X, PCDHA1, PCDHB10, PCDHB11, PCDHB13, PCDHB14, PCDHB15, PCDHB16, PCDHB2, PCDHB3, PCDHB4, PCDHB6, PCDHB7, PCDHB8, PCDHB9, PCDHGA1, PCDHGA4, PCDHGA5, PCDHGA6, PCDHGA7, PCDHGA9, PCDHGB1, PCDHGB2, PCDHGB3, PCDHGC3, PCK2, PCLO, PCP4, PDE10A, PDE2A, PDE3B, PDE4B, PDGFA, PDIA2, PDK1, PDLIM2, PDLIM4, PDZD2, PDZD4, PDZK1IP1, PECR, PEG3, PELO, PER2, PET100, PF4, PFKFB2, PFKFB3, PFKFB4, PGBD1, PGLYRP1, PGP, PHF11, PHF24, PHF7, PHLDB2, PHTF2, PIDD1, PIGZ, PIK3R1, PIMREG, PIP4K2A, PIP5K1B, PITRM1, PIWIL1, PIWIL4, PJVK, PKHD1, PKIA, PKIB, PLA2G4C, PLA2G7, PLA2R1, PLAAT1, PLAAT4, PLAC8, PLAC9, PLAT, PLAUR, PLCB4, PLCD1, PLEKHA4, PLEKHA8, PLIN4, PLIN5, PLK2, PLK5, PLOD2, PLPPR2, PLSCR1, PLVAP, PMAIP1, PMEPA1, PML, PNRC1, POF1B, POLE2, POLI, POLR2J2, POLR2L, POMZP3, POP1, POP5, POTEE, POTEF, POTEJ, POU2F3, POU3F1, POU5F1B, PPARG, PPARGC1A, PPFIBP1, PPM1H, PPM1K, PPP1R15A, PPP1R1A, PPP1R3F, PPP1R3G, PPP2R5B, PPP2R5D, PRAC1, PRAC2, PRADC1, PRAME, PRDM16, PRICKLE2, PRKAG2, PRKD3, PRKG1, PROS1, PROSER2, PRPH, PRPS2, PRR19, PRR29, PRRT2, PRRT3, PRRT4, PRRX1, PRSS22, PRSS36, PRUNE2, PSD4, PSMB10, PSMB9, PSMD2, PSORS1C1, PSORS1C2, PTER, PTGER2, PTGFRN, PTGS2, PTN, PTP4A3, PTPN13, PTPRE, PTPRH, PTPRK, PTPRN2, PTPRO, PTPRR, PURG, PXDN, PYCR1, PYGB, PYROXD1, PYROXD2, QPCT, QPRT, RAB13, RAB15, RAB17, RAB18, RAB19, RAB26, RAB27B, RAB7B, RAB9B, RAC3, RAD51AP2, RAET1L, RAI2, RANBP1, RAPH1, RASGRF2, RASGRP3, RASL10A, RASL11B, RASSF4, RASSF5, RASSF6, RBCK1, RBIS, RBM11, RBM44, RBP4, RBP7, REC8, RECQL4, REEP1, REL, RELB, RERG, RFC4, RFX3, RGCC, RGMA, RGS16, RHBG, RHOU, RICTOR, RIGI, RILP, RIMBP2, RIOK1, RIPK1, RIPK4, RNASET2, RNF122, RNF128, RNF135, RNF157, RNF212B, RNF213, ROBO4, ROGDI, RPE65, RPL39L, RPP38, RPP40, RPS6KA4, RSAD2, RTP4, RUFY4, RUSC1, RXFP2, RYR2, S100A14, S100A16, S100A3, S100P, S1PR5, SAA1, SAA2, SACK1A, SALL4, SAMD1, SAMD10, SAMD4A, SAMD5, SAMD9, SAMD9L, SAMHD1, SAP130, SAT1, SAXO4, SBSPON, SCAMP5, SCARA3, SCARA5, SCCPDH, SCG2, SCGB3A2, SCN1B, SCN2A, SCN3A, SCNN1A, SCNN1G, SCO2, SDC1, SDC4, SDCBP, SDCBP2, SDSL, SEC13, SEC14L4, SEC16B, SEC24D, SEC31A, SEC63, SECTM1, SELENBP1, SELL, SEM1, SEMA3A, SEMA5A, SEMA7A, SEPSECS, SERAC1, SERINC5, SERPINB1, SERPINB13, SERPINB5, SERPINB7, SERPINB8, SERPINB9, SERPINE2, SERPING1, SERPINI1, SETBP1, SETD5, SEZ6L2, SFMBT2, SH3BP1, SH3BP4, SH3BP5L, SH3GL2, SHC2, SHC4, SHFL, SHISA5, SIDT1, SIPA1L3, SIRPB1, SIRPG, SKAP1, SKIDA1, SKP2, SLAIN1, SLAMF6, SLC11A1, SLC15A3, SLC16A6, SLC16A9, SLC17A7, SLC1A2, SLC22A11, SLC22A31, SLC23A1, SLC24A2, SLC25A35, SLC25A48, SLC26A8, SLC27A3, SLC28A1, SLC2A1, SLC2A3, SLC2A4, SLC2A4RG, SLC2A6, SLC30A10, SLC38A11, SLC40A1, SLC44A3, SLC46A3, SLC52A1, SLC52A3, SLC5A12, SLC60A1, SLC6A20, SLC8A2, SLC9A2, SLC9A3, SLCO1A2, SLCO1B1, SLCO1B3, SLFN12, SLFN13, SLFN5, SLIT2, SLX9, SMAD7, SMCHD1, SMCO2, SMIM10L2A, SMIM11, SMIM13, SMIM14, SMIM21, SMO, SMOX, SMTN, SMTNL1, SNED1, SNN, SNRNP25, SNTB1, SNX18, SNX21, SNX31, SOAT2, SOCS1, SORBS2, SOX18, SOX4, SOX5, SP100, SP110, SP140L, SP9, SPATA6L, SPATS2L, SPC25, SPHK1, SPINK1, SPMIP6, SPOCK1, SPR, SPRED3, SPRY1, SPRY2, SPRY3, SPTB, SPTBN4, SPTBN5, SQSTM1, SRGAP3, SRPK3, SSC5D, SSH3, SSR1, SSTR5, ST3GAL6, STAC3, STAM, STAMBPL1, STARD4, STAT1, STAT2, STC1, STEAP1, STEAP3, STEAP4, STK25, STMN3, STRA6, STS, STYK1, SUGCT, SULF2, SULT1C2, SULT1E1, SULT2B1, SUMO3, SURF2, SUSD4, SVEP1, SYCE3, SYN1, SYN2, SYNE1, SYNE3, SYNPO, SYT11, SYT13, SYT8, SYTL2, TADA3, TAF3, TAFA2, TAL2, TAMM41, TAOK2, TAP1, TAP2, TAS2R10, TATDN2, TBC1D10C, TBC1D19, TBC1D3D, TBC1D3G, TBC1D3L, TBX15, TBXA2R, TCAF2, TCEA1, TCIM, TCIRG1, TCN2, TCP1, TCP11L2, TDRD6, TDRD7, TEDC2, TEK, TEKT2, TENM1, TENT5A, TENT5C, TERT, TEX19, TFPI, TGFB2, TGFBR3, THBS2, THEM4, THEMIS2, THOP1, TIGD7, TIMELESS, TIMM21, TIMP2, TIMP3, TIMP4, TINCR, TIPE3, TLCD5, TLDC2, TLE4, TLR3, TLX1, TM7SF2, TMC1, TMCO6, TMEM109, TMEM117, TMEM120A, TMEM121, TMEM132C, TMEM132D, TMEM140, TMEM14C, TMEM154, TMEM17, TMEM170B, TMEM229B, TMEM37, TMEM38A, TMEM44, TMEM45A, TMEM52B, TMEM74, TMEM97, TMEM98, TMPRSS15, TMPRSS3, TMSB4Y, TMT1A, TMT1B, TMTC1, TMX4, TNF, TNFAIP3, TNFRSF18, TNFRSF21, TNFRSF25, TNFRSF9, TNFSF10, TNFSF12, TNFSF13B, TNIP1, TNRC6C, TNS4, TONSL, TOP2B, TOR3A, TP73, TPO, TPPP, TPRG1, TRAM1L1, TRANK1, TRERF1, TRIB3, TRIM21, TRIM22, TRIM25, TRIM28, TRIM31, TRIM38, TRIM5, TRIM56, TRIM7, TRIM9, TRIML2, TRNT1, TRPA1, TRPC7, TRPM6, TRPV6, TSEN54, TSHZ1, TSHZ2, TSLP, TSPAN11, TTBK2, TTC9, TTLL1, TTLL3, TTLL7, TTYH1, TUBA1A, TUBA4A, TUBB8, TUBE1, TVP23C, TXNDC5, TXNIP, TYMP, TYMS, UBA6, UBA7, UBASH3A, UBE2F, UBE2L6, UBQLNL, UBXN10, UGT2B7, UGT3A2, UHRF1, UNC5A, UNC5B, UNC5C, UNC5CL, UNG, UPF2, UPK1A, UPK3B, UPP1, USP15, USP18, USP6NL, UTS2B, VASH2, VAX1, VEPH1, VGLL3, VGLL4, VHL, VMA22, VNN1, VPS35L, VSIG10, VSTM5, VWA1, WAC, WARS1, WASF1, WASF3, WASHC4, WDR37, WDR64, WDR76, WDR86, WDR97, WFDC10B, WFDC13, WFDC2, WFDC9, WNK4, WNT3, WNT4, WNT5A, WNT9A, WSB1, XAF1, XBP1, XCR1, XRCC4, XRN1, XYLT1, YBX2, YEATS2, YME1L1, YPEL1, YPEL4, ZBED2, ZBP1, ZBTB10, ZBTB20, ZBTB43, ZBTB7C, ZC3H12A, ZC3H12B, ZC3H12C, ZC3H6, ZC3HAV1, ZCCHC12, ZCCHC2, ZCCHC24, ZDHHC11, ZDHHC11B, ZDHHC14, ZDHHC15, ZEB1, ZFAND4, ZFP28, ZFP30, ZFP42, ZFP69, ZFP69B, ZIC2, ZKSCAN3, ZNF100, ZNF114, ZNF124, ZNF136, ZNF140, ZNF141, ZNF180, ZNF20, ZNF211, ZNF225, ZNF229, ZNF233, ZNF235, ZNF248, ZNF257, ZNF260, ZNF266, ZNF274, ZNF280A, ZNF30, ZNF329, ZNF331, ZNF350, ZNF365, ZNF417, ZNF429, ZNF43, ZNF432, ZNF433, ZNF438, ZNF44, ZNF440, ZNF442, ZNF443, ZNF45, ZNF460, ZNF470, ZNF471, ZNF486, ZNF488, ZNF492, ZNF493, ZNF518B, ZNF521, ZNF525, ZNF527, ZNF528, ZNF529, ZNF534, ZNF540, ZNF559, ZNF563, ZNF569, ZNF570, ZNF571, ZNF573, ZNF583, ZNF585B, ZNF595, ZNF599, ZNF605, ZNF606, ZNF607, ZNF610, ZNF614, ZNF615, ZNF616, ZNF624, ZNF626, ZNF667, ZNF669, ZNF670, ZNF672, ZNF679, ZNF695, ZNF699, ZNF700, ZNF708, ZNF711, ZNF732, ZNF736, ZNF737, ZNF738, ZNF761, ZNF765, ZNF771, ZNF772, ZNF793, ZNF799, ZNF813, ZNF816, ZNF83, ZNF836, ZNF841, ZNF845, ZNF846, ZNF85, ZNF875, ZNF878, ZNF880, ZNF90, ZNF93, ZNFX1, ZSCAN12
Column: mmc3.xlsx-8_Table_S2-gene_name

Paper: PMC13392861
